Paper: PMC5591018
Gene lists read by software from the paper's tables and supplementary files (Rummagene). Names were converted to human gene symbols, whatever the organism studied; row order is not kept.

Column: pgen.1006834.s004.xlsx-Genes_used-Symbol
Caption: Fig 4 summarizes the results based on the raw data found in supplementary file **S4 Dataset**  Copy number variation.This spreadsheet contains two tabs; Copy number–not rounded and genes used.(XLSX)  Click here for additional data file
Genes (22): AMELY BPY2 CDYL DAZ1 DAZL DDX3Y EIF1AY KDM5D NLGN4Y PRY RBMX RBMY1A1 RPS4Y1 RPS4Y2 SRY TBL1Y TMSB4Y USP9Y UTY VCX VCY ZFY

Column: pgen.1006834.s004.xlsx-Genes_used-X-linked_Homologue
Genes (16): AMELX DDX3X EIF1AX KDM5C KDM6A NLGN4X PRKX RBMX RPS4X SOX3 TBL1X TMSB4X TXLNG USP9X VCX ZFX
